Paper: PMC10351423
Source: Rummagene, which extracts columns of genes from supplementary tables. Genes are given as human symbols even where the study used another organism, and not in the table's order.

Column: Table_1.xlsx-Table_S4-Table-S4_mRNA_primer_sequences_for_quantitative_real-time_PCR
Caption: the Array Express database (https://www.ebi.ac.uk/arrayexpress/). Information about these data sets can be found in **Supplementary Table 1**  Click here for additional data file
Genes (6): CYBB, ITGAM, ITGB2, LILRB2, TLR2, TLR7
